Paper: PMC7982462
Source: Rummagene, which extracts columns of genes from supplementary tables. Genes are given as human symbols even where the study used another organism, and not in the table's order.

Column: DataSheet_4.xlsx-Genes_and_MM_values-Genes_in_green_module
Caption: Click here for additional data file
Genes (622): A2M ABCA8 ABCC9 ABCG2 ACE ACKR3 ACSM1 ACVRL1 ADAMTS1 ADAMTS18 ADAMTS4 ADAMTS5 ADAMTS7 ADCY1 ADCY4 ADGRA2 ADGRB2 ADGRF5 ADGRL2 ADGRL4 ADM ADORA1 ADRA1B ADRA2B AFAP1L1 AFAP1L2 AGTR1 AKT3 ANGPT2 ANGPTL2 ANO1 ANO3 APBA2 APCDD1 APLN APLNR APOLD1 ARAP3 ARC ARHGAP23 ARHGEF15 ARHGEF17 ARX ATP1A2 ATP1B2 ATP6V0E2 ATP8B1 AVPR1A BCAM BCL6B BGN BMP4 BMP5 BMP6 BOC BTNL9 C11orf96 C12orf75 C3orf70 CA4 CACNA1C CACNA1H CALCRL CALD1 CALHM5 CASQ2 CAVIN1 CAVIN2 CBLN4 CCDC102B CCDC85A CCL14 CCN1 CCNO CD200 CD248 CD300LG CD34 CD36 CD93 CDH13 CDH5 CDH8 CDKN1C CETP CHI3L2 CHRM3 CHST1 CLDN5 CLEC14A CLEC3B CLIP4 CLMN CNTN4 COL15A1 COL18A1 COL21A1 COL25A1 COL4A1 COL4A2 COL5A3 COL8A1 COX4I2 CPA3 CPAMD8 CPE CPEB1 CPM CPNE5 CPNE7 CRACDL CRIP2 CRISPLD2 CSGALNACT1 CSPG4 CSRNP1 CXXC4 CYGB CYYR1 DAAM2 DACH1 DCHS1 DDR2 DENND2A DEPP1 DGAT2 DGKD DGKI DIPK2B DKK3 DLC1 DLL1 DLL4 DLX5 DMD DNASE1L3 DNER DOC2B DOCK6 DOCK9 DUSP1 DUSP6 DYSF EBF1 EBF2 EBF3 ECSCR EDIL3 EDN1 EDNRA EDNRB EEF1A2 EEIG1 EFNB2 EFNB3 EFS EGFL7 EGFLAM EGR1 EGR3 EHD2 EHD3 ELFN1 ELK3 ELOVL2 ELOVL6 EMCN EMID1 EMP1 EMP2 ENG ENPP2 EPAS1 EPDR1 EPHA10 EPHA3 EPHA4 EPHB3 EPHB4 ERG ESAM ESM1 ETS1 ETS2 EXOC3 EXOC3L1 EXOC3L2 EYA4 F2R F2RL3 F8 FABP4 FAM107A FAM167B FAM171B FAM241A FAM43A FCN3 FGD5 FGF12 FILIP1 FKBP11 FLT1 FLT4 FMO2 FOLH1 FOS FOSB FOXC2 FOXF1 FRMD3 FRMD6 FRZB FSTL1 FUT1 FXYD6 FZD4 GABRD GABRQ GALNT15 GALNT18 GASK1B GATA2 GDF6 GFOD1 GFRA2 GHR GIMAP6 GIMAP7 GIMAP8 GIPC3 GJA1 GJA4 GJA5 GJC1 GJC2 GLI2 GNAI1 GNG11 GNG7 GPIHBP1 GPR176 GPR4 GRB10 GRIK3 GSN GUCY1A1 GUCY1A2 GUCY1B1 HBEGF HECW2 HEG1 HEPH HES1 HEY1 HEY2 HEYL HIC1 HID1 HIGD1B HILPDA HMCN1 HMGB3 HOXD10 HOXD8 HOXD9 HRC HSPA12B HSPG2 ID1 ID3 ID4 IGFBP7 IKBKE IL33 IL33R INF2 INHBB INHBE INSR IRAK3 ITGA1 ITGA10 ITGA6 ITGA7 ITGA8 ITGA9 ITM2C ITPKA ITPRIP JAG1 JAG2 JAM2 JAM3 JCAD JUNB KALRN KANK3 KCNAB1 KCNC4 KCNE3 KCNE4 KCNJ2 KCNJ8 KCNN3 KCNQ1 KCTD15 KDELR3 KDR KIF26A KIF5C KITLG KLF2 KLF9 KLHDC8A KLHL23 LACTB2 LAMA4 LAMC3 LAYN LDB2 LDLRAD4 LGALS3BP LHFPL6 LHX6 LIFR LIMS2 LINGO1 LPL LRP4 LRRC10B LRRC17 LRRC32 LY6H LYVE1 LZTS1 MAGI1 MAT1A MATN2 MCAM MCC MCF2L MDK MECOM MEDAG MEF2C MEIS2 MELTF MFGE8 MFSD2A MMRN1 MMRN2 MOCOS MOCS1 MPZL2 MS4A2 MSRB3 MTUS1 MYADM MYCT1 MYLK MYO1B NCS1 NDN NEDD9 NES NEURL1B NFATC4 NGF NGFR NHERF2 NID1 NID2 NOS2 NOS3 NOSTRIN NOTCH3 NOTCH4 NOVA2 NPAS2 NPNT NPR1 NR2F1 NR4A1 NR4A2 NR4A3 NRARP NRGN NRIP2 NRP1 NTRK2 NUAK1 NYNRIN OLFML2A OPCML OR51E1 OR51E2 OTUD7A P2RY1 P2RY14 P2RY8 PABPC4L PALMD PAMR1 PANX2 PCDH1 PCDH12 PCDH17 PCDH18 PCDH9 PCDHB4 PDE1B PDE1C PDE2A PDE3A PDE7B PDGFB PDGFD PDGFRB PDK4 PDZD2 PEAK1 PEAR1 PECAM1 PER2 PGF PGM2L1 PGM5 PHLDA1 PI3 PIEZO2 PIK3R3 PITX1 PLAC9 PLAT PLCL1 PLEKHB1 PLEKHG1 PLEKHG2 PLPP1 PLPP3 PLVAP PLXDC1 PLXNA2 PLXND1 PMEPA1 PODXL POPDC2 PPIF PPP1R16B PPP1R1A PRAME PREX2 PRND PRSS23 PSAT1 PTGER3 PTGES PTP4A3 PTPRB PTPRG PTPRR PXDNL PYGM RAMP2 RAMP3 RAPGEF3 RAPGEF4 RAPGEF5 RARB RASD1 RASD2 RASGRF2 RASIP1 RASL12 RASSF9 RBCK1 RBMS3 RBP7 RBPMS2 RDH10 RERGL RFLNB RGCC RGS5 RHOB RHOJ RNASE1 RNF180 ROBO2 ROBO4 RPS6KA2 RUNX1T1 S1PR1 S1PR3 SAA1 SAA2 SAA2-SAA4 SAA4 SCN4A SCN4B SELE SELP SEMA3F SEMA3G SEMA5A SEMA6B SEMA6D SEPTIN3 SEPTIN4 SERTAD1 SGIP1 SH2D3C SH3BP5 SHE SHROOM2 SHROOM4 SLC12A2 SLC12A8 SLC14A1 SLC16A2 SLC35F1 SLC52A1 SLC6A1 SLC6A3 SLC7A2 SLCO2A1 SMTN SNAI1 SNED1 SOCS2 SOX11 SOX13 SOX17 SOX18 SOX7 SPARC SPARCL1 SPOCK2 SPRY1 SPRY4 SSTR1 SSTR2 ST6GALNAC3 STC1 STC2 STEAP4 STK33 STON1 STXBP1 SUCNR1 SUSD2 SYNE3 TACC1 TACR1 TAL1 TAMALIN TBX2 TBX3 TBXA2R TCF4 TCIM TEAD2 TEK TFPI TGFB1I1 TGFBR2 TGFBR3 THBD THBS1 THSD7B THY1 TIE1 TIMP3 TLE2 TLL1 TM4SF1 TM4SF18 TMCC3 TMEM150C TMEM204 TMEM233 TMEM255B TMEM266 TMEM47 TMEM88 TMOD2 TMTC1 TNFRSF4 TNN TNS2 TP53I11 TPPP3 TPSAB1 TPSB2 TRIB2 TRIL TRPC6 TSKU TSPAN33 TSPAN7 UNC5B UNC5C USHBP1 UTRN VASH1 VEGFA VEGFC VIPR1 VSTM4 VWA1 VWF WSCD1 WTIP ZBTB16 ZDHHC15 ZFP36 ZNF366 ZNF385A ZNF423 ZNF521 ZNF704
